Source: Rummagene, which extracts columns of genes from supplementary tables. Genes are given as human symbols even where the study used another organism, and not in the table's order.

Genes (23): SIGLEC8 FBXO36 CST2 PLCL2 ALDH1A2 PI15 SELE ITGA11 SPRY4 CLTCL1 TNFRSF19 PJA1 ZNF704 FBLN1 SRD5A2 CCNA2 DPT KLC3 TNFSF4 CENPE PNMA8A TSC22D3 TPX2
Column: v1.xml-Table_II-Gene

Paper: PMC6715522
